Source: Rummagene, which extracts columns of genes from supplementary tables. Genes are given as human symbols even where the study used another organism, and not in the table's order.

Genes (14): ACAN, ALDH1A1, CTHRC1, CTTNBP2, ELAPOR2, EXPH5, GAPDH, GPC4, LXN, NRN1, PCDH7, PCOLCE2, SIL1, VCAN
Column: 12967_2024_Article_5582.nxml-Table_1-Gene_name

Genes (626): AARD, AARS1, ABI2, ACADM, ACAN, ACP6, ACTN4, ADAM12, ADAM19, ADAMTS2, ADCY3, ADD2, ADPRHL1, AEBP1, AGBL5, AHCY, AJUBA, AK3, AK4, AKAP6, AKT3, ALCAM, ALDH1A1, ALDH1A3, ALDH4A1, ALG11, AMOT, ANGPT1, ANK2, ANO4, ANTXR2, ANXA11, AP1G2, AP5Z1, APCDD1, APLP1, APOBEC3A, APOL1, ARHGAP10, ARHGAP28, ARHGEF17, ARHGEF19, ARL16, ARL4C, ARMC9, ARMCX3, ARMH4, ARNT2, ARRB2, ASNS, ATP6V0E2, AXL, B3GNT2, BAALC, BCAR1, BGN, BLMH, BLVRA, BMP6, BOC, BTF3L4, BTN3A2, C1QTNF1, C1orf198, C1orf226, C8orf88, CABLES1, CACNA1A, CACNB3, CADM1, CAP2, CAPG, CARMIL1, CAT, CAVIN3, CBS, CCDC122, CCDC14, CCDC28B, CCDC85C, CCDC93, CCDC9B, CCN3, CCZ1B, CDC42EP4, CDIP1, CDKN2C, CDON, CEMIP2, CEP126, CEP70, CERS2, CFI, CHAC1, CHCHD5, CHN1, CITED2, CKB, CLOCK, CLU, CMIP, CNKSR2, CNKSR3, CNN2, COBLL1, COL1A1, COL27A1, COL4A1, COL4A2, COL6A1, COL7A1, COPRS, COPS7A, COQ2, CPEB1, CPNE2, CPT1C, CRACR2A, CREB5, CRLF1, CSRP2, CTBP2, CTDSPL, CTH, CTHRC1, CTSB, CTSK, CTTNBP2, CYB561, CYB5R2, CYBRD1, CYP4V2, CYTH3, DAB1, DBNDD2, DCBLD1, DDIT4, DDX19B, DENND1A, DENND2B, DEPP1, DGAT2, DHRS1, DLG3, DLX1, DMKN, DNAAF9, DNER, DOCK4, DOCK7, DOCK9, DPF3, DRAM1, DTX4, DUSP7, DYNC2I2, EBF3, ECHDC2, EFHD1, EFNA5, EHBP1, EHD3, ELAPOR2, ELOVL5, ELP5, EMB, EML4, EN1, ENOX1, ENPP2, EPDR1, EPHB2, ERAP2, ETHE1, ETS1, EXPH5, EYA1, EZH2, F2R, F2RL2, F8, F8A3, FADS3, FAHD2A, FAHD2B, FAM107B, FAM174B, FAR2, FBL, FBLIM1, FBN1, FBXL2, FBXW9, FGFRL1, FH, FHL1, FKBP1B, FLNA, FLT1, FOXD1, FOXF1, FOXF2, FOXM1, FRMD3, FZD2, FZD6, GAA, GABBR2, GADD45A, GALNT5, GAS6, GATD3, GDF15, GGH, GJA3, GLE1, GLI2, GNPAT, GOT2, GPC1, GPC4, GPR153, GPSM2, GRAMD2B, GRB10, GREM2, GRIK2, GRK5, GTF2IRD2, GULP1, GXYLT2, H2AC6, H2AZ1, H2AZ2, H2BC21, H4C8, HAND2, HAPLN3, HENMT1, HERPUD1, HGF, HIPK2, HLA-B, HLA-DPA1, HLA-DPB1, HMBS, HOMER2, HOXA13, HOXA5, HOXC10, HOXC6, HOXC9, HOXD10, HOXD8, HR, HSPA2, HTATIP2, IDH2, IDH3B, IFIT1, IFIT3, IGF2BP1, IGF2BP3, IKBKE, IL17RA, IL27RA, IL4R, INPP4B, IQCJ-SCHIP1, IRAK1BP1, IRX3, ITGA1, ITGB3, ITPA, ITPR2, JAM3, JMJD8, JUP, KALRN, KCNN2, KCTD12, KCTD15, KHDRBS3, KIAA0232, KIAA1217, KIF26B, KIFC3, KLF3, KLF5, KLF7, KREMEN1, KRT18, KYAT3, L1CAM, LAMA5, LAPTM4B, LDAF1, LEPR, LGALS3BP, LHX8, LHX9, LIFR, LMO4, LOC102724023, LOC102724560, LOXL2, LOXL3, LPAR1, LRP11, LRRC2, LRRC8D, LTBP1, LXN, LYN, LYPD6, MAF, MAFB, MAP2, MAP9, MARS1, MATN2, MBP, MEF2A, MEIS1, MELTF, METTL26, MFHAS1, MGMT, MGST2, MICA, MICB, MKNK2, MLPH, MLXIP, MMS19, MOSPD1, MPHOSPH6, MRPS24, MRPS34, MRPS9, MSRB1, MSX1, MTHFD2, MTMR2, MTUS1, MTX3, MVB12A, MYH9, MYLK, MZT2A, NAIP, NAPRT, NAT14, NBPF19, NBPF9, NCALD, NCAM1, NCKAP5, NDFIP2, NDRG4, NDUFS2, NEDD9, NEO1, NEURL1B, NFATC2, NFIB, NHERF2, NIBAN1, NID1, NIPSNAP3A, NOVA1, NPAS3, NPM1, NPRL3, NPTX1, NPTXR, NQO1, NR2F1, NR2F2, NREP, NRN1, NT5DC2, NUAK1, NUDCD2, NXN, OSBPL10, OSBPL5, OSBPL9, PABPC4, PALM2AKAP2, PALMD, PAM, PARD3B, PAWR, PAX3, PCDH7, PCDH9, PCDHB16, PCDHB2, PCK2, PCLAF, PCOLCE2, PCYOX1, PDE7B, PDHB, PDK4, PDLIM1, PEX6, PHGDH, PHLDB2, PIEZO2, PIK3CD, PIK3IP1, PIM2, PJA2, PKDCC, PLA2G4A, PLEKHA2, PLEKHG2, PLEKHO1, PLPBP, PLPP3, PMEPA1, PNMA8A, POLD3, POLM, PON2, PPA2, PPT1, PRAG1, PRDM6, PRKAR2B, PRNP, PRXL2A, PSD3, PSMA5, PSMB8, PSMB9, PSPH, PTEN, PTGFRN, PTGR1, PTGR3, PTPA, PTPRU, PWP2, PXYLP1, QSOX1, RAD21, RASSF2, RASSF8, RBPJ, RCAN1, RECK, REPIN1, RHOBTB3, RHOJ, RIDA, RIMS2, RIPOR2, RNF150, RNF166, RNF207, RNPEP, RNPEPL1, RSPO4, RTL5, SACK1H, SASH1, SCAMP5, SCN1B, SCRG1, SCRN2, SDC1, SDC2, SDC3, SEC11C, SELENOP, SELENOW, SEMA3A, SEMA3B, SEMA3C, SEMA5A, SEMA6A, SERF1A, SERF1B, SERINC1, SERPINB6, SERPINE2, SERPINH1, SERTAD4, SESN3, SEZ6L2, SFMBT2, SH3GLB2, SH3KBP1, SHISAL1, SHMT2, SIL1, SIX1, SIX4, SKA2, SKP2, SLC16A4, SLC1A1, SLC2A1, SLC2A3, SLC6A6, SLCO3A1, SMAD3, SMC4, SMDT1, SMN2, SMPD4, SMURF2, SNRPA, SNX3, SNX9, SOCS2, SORBS3, SORL1, SOWAHC, SOX12, SOX13, SOX9, SRGAP1, SRGN, SRPX2, ST8SIA1, STAP2, STARD4, STEAP1, STEAP3, STK11, STK32B, STMN3, STRA6, SULF1, SV2A, SVBP, SVIL, SYMPK, SYNGR2, SYPL2, TAF6, TAF9B, TAP1, TAP2, TBC1D19, TBC1D23, TBC1D8, TBX3, TBX5, TCEAL3, TEAD2, TEAD3, TFAP2A, TFPI, TGFB1I1, TGFBI, TGFBR2, THEM6, THNSL2, TIGD2, TIMP1, TLE4, TM7SF3, TMEM106C, TMEM158, TMEM47, TMEM9B, TNFAIP3, TNFRSF21, TNS1, TOM1L1, TOX2, TRAF5, TRIB2, TRIM14, TRIM16, TRIM2, TRIT1, TRPV2, TSC22D1, TSPAN9, TTC19, TTC39B, TTLL7, TTYH3, TUBB2B, TUBE1, TUSC1, TWSG1, TYW1B, UCP2, UNC5B, UQCRC1, USP12, UTP23, VCAN, VKORC1, VPS16, WARS1, WDR18, WDR54, WIPF1, WLS, XPOT, ZBED3, ZDHHC12, ZDHHC2, ZFHX4, ZFP64, ZNF217, ZNF365, ZNF436, ZNF44, ZNF521, ZNF536, ZNF580, ZNF608, ZNF618, ZNF800, ZNG1E, ZNG1F, ZSWIM7
Column: 12967_2024_5582_MOESM1_ESM.xlsx-Foglio1-genes

Genes (626): AARD, AARS1, ABI2, ACADM, ACAN, ACP6, ACTN4, ADAM12, ADAM19, ADAMTS2, ADCY3, ADD2, ADPRHL1, AEBP1, AGBL5, AHCY, AJUBA, AK3, AK4, AKAP6, AKT3, ALCAM, ALDH1A1, ALDH1A3, ALDH4A1, ALG11, AMOT, ANGPT1, ANK2, ANO4, ANTXR2, ANXA11, AP1G2, AP5Z1, APCDD1, APLP1, APOBEC3A, APOL1, ARHGAP10, ARHGAP28, ARHGEF17, ARHGEF19, ARL16, ARL4C, ARMC9, ARMCX3, ARMH4, ARNT2, ARRB2, ASNS, ATP6V0E2, AXL, B3GNT2, BAALC, BCAR1, BGN, BLMH, BLVRA, BMP6, BOC, BTF3L4, BTN3A2, C1QTNF1, C1orf198, C1orf226, C8orf88, CABLES1, CACNA1A, CACNB3, CADM1, CAP2, CAPG, CARMIL1, CAT, CAVIN3, CBS, CCDC122, CCDC14, CCDC28B, CCDC85C, CCDC93, CCDC9B, CCN3, CCZ1B, CDC42EP4, CDIP1, CDKN2C, CDON, CEMIP2, CEP126, CEP70, CERS2, CFI, CHAC1, CHCHD5, CHN1, CITED2, CKB, CLOCK, CLU, CMIP, CNKSR2, CNKSR3, CNN2, COBLL1, COL1A1, COL27A1, COL4A1, COL4A2, COL6A1, COL7A1, COPRS, COPS7A, COQ2, CPEB1, CPNE2, CPT1C, CRACR2A, CREB5, CRLF1, CSRP2, CTBP2, CTDSPL, CTH, CTHRC1, CTSB, CTSK, CTTNBP2, CYB561, CYB5R2, CYBRD1, CYP4V2, CYTH3, DAB1, DBNDD2, DCBLD1, DDIT4, DDX19B, DENND1A, DENND2B, DEPP1, DGAT2, DHRS1, DLG3, DLX1, DMKN, DNAAF9, DNER, DOCK4, DOCK7, DOCK9, DPF3, DRAM1, DTX4, DUSP7, DYNC2I2, EBF3, ECHDC2, EFHD1, EFNA5, EHBP1, EHD3, ELAPOR2, ELOVL5, ELP5, EMB, EML4, EN1, ENOX1, ENPP2, EPDR1, EPHB2, ERAP2, ETHE1, ETS1, EXPH5, EYA1, EZH2, F2R, F2RL2, F8, F8A3, FADS3, FAHD2A, FAHD2B, FAM107B, FAM174B, FAR2, FBL, FBLIM1, FBN1, FBXL2, FBXW9, FGFRL1, FH, FHL1, FKBP1B, FLNA, FLT1, FOXD1, FOXF1, FOXF2, FOXM1, FRMD3, FZD2, FZD6, GAA, GABBR2, GADD45A, GALNT5, GAS6, GATD3, GDF15, GGH, GJA3, GLE1, GLI2, GNPAT, GOT2, GPC1, GPC4, GPR153, GPSM2, GRAMD2B, GRB10, GREM2, GRIK2, GRK5, GTF2IRD2, GULP1, GXYLT2, H2AC18, H2AC6, H2AZ1, H2AZ2, H2BC21, H4C8, HAND2, HAPLN3, HENMT1, HERPUD1, HGF, HIPK2, HLA-B, HLA-DPA1, HLA-DPB1, HMBS, HOMER2, HOXA13, HOXA5, HOXC10, HOXC6, HOXC9, HOXD10, HOXD8, HR, HSPA2, HTATIP2, IDH2, IDH3B, IFIT1, IFIT3, IGF2BP1, IGF2BP3, IKBKE, IL17RA, IL27RA, IL4R, INPP4B, IQCJ-SCHIP1, IRAK1BP1, IRX3, ITGA1, ITGB3, ITPA, ITPR2, JAM3, JMJD8, JUP, KALRN, KCNN2, KCTD12, KCTD15, KHDRBS3, KIAA0232, KIAA1217, KIF26B, KIFC3, KLF3, KLF5, KLF7, KREMEN1, KRT18, KYAT3, L1CAM, LAMA5, LAPTM4B, LDAF1, LEPR, LGALS3BP, LHX8, LHX9, LIFR, LMO4, LOC102724023, LOXL2, LOXL3, LPAR1, LRP11, LRRC2, LRRC8D, LTBP1, LXN, LYN, LYPD6, MAF, MAFB, MAP2, MAP9, MARS1, MATN2, MBP, MEF2A, MEIS1, MELTF, METTL26, MFHAS1, MGMT, MGST2, MICA, MICB, MKNK2, MLPH, MLXIP, MMS19, MOSPD1, MPHOSPH6, MRPS24, MRPS34, MRPS9, MSRB1, MSX1, MTHFD2, MTMR2, MTUS1, MTX3, MVB12A, MYH9, MYLK, MZT2A, NAIP, NAPRT, NAT14, NBPF19, NBPF9, NCALD, NCAM1, NCKAP5, NDFIP2, NDRG4, NDUFS2, NEDD9, NEO1, NEURL1B, NFATC2, NFIB, NHERF2, NIBAN1, NID1, NIPSNAP3A, NOVA1, NPAS3, NPM1, NPRL3, NPTX1, NPTXR, NQO1, NR2F1, NR2F2, NREP, NRN1, NT5DC2, NUAK1, NUDCD2, NXN, OSBPL10, OSBPL5, OSBPL9, PABPC4, PALM2AKAP2, PALMD, PAM, PARD3B, PAWR, PAX3, PCDH7, PCDH9, PCDHB16, PCDHB2, PCK2, PCLAF, PCOLCE2, PCYOX1, PDE7B, PDHB, PDK4, PDLIM1, PEX6, PHGDH, PHLDB2, PIEZO2, PIK3CD, PIK3IP1, PIM2, PJA2, PKDCC, PLA2G4A, PLEKHA2, PLEKHG2, PLEKHO1, PLPBP, PLPP3, PMEPA1, PNMA8A, POLD3, POLM, PON2, PPA2, PPT1, PRAG1, PRDM6, PRKAR2B, PRNP, PRXL2A, PSD3, PSMA5, PSMB8, PSMB9, PSPH, PTEN, PTGFRN, PTGR1, PTGR3, PTPA, PTPRU, PWP2, PXYLP1, QSOX1, RAD21, RASSF2, RASSF8, RBPJ, RCAN1, RECK, REPIN1, RHOBTB3, RHOJ, RIDA, RIMS2, RIPOR2, RNF150, RNF166, RNF207, RNPEP, RNPEPL1, RSPO4, RTL5, SACK1H, SASH1, SCAMP5, SCN1B, SCRG1, SCRN2, SDC1, SDC2, SDC3, SEC11C, SELENOP, SELENOW, SEMA3A, SEMA3B, SEMA3C, SEMA5A, SEMA6A, SERF1A, SERF1B, SERINC1, SERPINB6, SERPINE2, SERPINH1, SERTAD4, SESN3, SEZ6L2, SFMBT2, SH3GLB2, SH3KBP1, SHISAL1, SHMT2, SIL1, SIX1, SIX4, SKA2, SKP2, SLC16A4, SLC1A1, SLC2A1, SLC2A3, SLC6A6, SLCO3A1, SMAD3, SMC4, SMDT1, SMN2, SMPD4, SMURF2, SNRPA, SNX3, SNX9, SOCS2, SORBS3, SORL1, SOWAHC, SOX12, SOX13, SOX9, SRGAP1, SRGN, SRPX2, ST8SIA1, STAP2, STARD4, STEAP1, STEAP3, STK11, STK32B, STMN3, STRA6, SULF1, SV2A, SVBP, SVIL, SYMPK, SYNGR2, SYPL2, TAF6, TAF9B, TAP1, TAP2, TBC1D19, TBC1D23, TBC1D8, TBX3, TBX5, TCEAL3, TEAD2, TEAD3, TFAP2A, TFPI, TGFB1I1, TGFBI, TGFBR2, THEM6, THNSL2, TIGD2, TIMP1, TLE4, TM7SF3, TMEM106C, TMEM158, TMEM47, TMEM9B, TNFAIP3, TNFRSF21, TNS1, TOM1L1, TOX2, TRAF5, TRIB2, TRIM14, TRIM16, TRIM2, TRIT1, TRPV2, TSC22D1, TSPAN9, TTC19, TTC39B, TTLL7, TTYH3, TUBB2B, TUBE1, TUSC1, TWSG1, TYW1B, UCP2, UNC5B, UQCRC1, USP12, UTP23, VCAN, VKORC1, VPS16, WARS1, WDR18, WDR54, WIPF1, WLS, XPOT, ZBED3, ZDHHC12, ZDHHC2, ZFHX4, ZFP64, ZNF217, ZNF365, ZNF436, ZNF44, ZNF521, ZNF536, ZNF580, ZNF608, ZNF618, ZNF800, ZNG1E, ZNG1F, ZSWIM7
Column: 12967_2024_5582_MOESM1_ESM.xlsx-Foglio1-symbol

Paper: PMC11342654
